Source: Rummagene, which extracts columns of genes from supplementary tables. Genes are given as human symbols even where the study used another organism, and not in the table's order.

Genes (13): MSH2, ETS1, FOXO3, BACH1, TP53INP1, SOCS1, MSH6, AICDA, MLH1, IL1B, IKBKE, MAF, RHOA
Column: 2043-9113-3-17.nxml--MiR-155_target
Caption: The preceding papers show that miR-**1**  MiR-155 target genes & associationsSHIP & C/EBP-BetaTP53INP1FOXO3RHOAMSH2MSH6MLH1SOCS1Meis1c-MAFAIDIL-1IKK-epsilonETS-1BACH1

Paper: PMC3849775
